Paper: PMC8640086
Gene lists read by software from the paper's tables and supplementary files (Rummagene). Names were converted to human gene symbols, whatever the organism studied; row order is not kept.

Column: Table3.XLSX-Sheet1-Unnamed_1
Caption: Click here for additional data file
Genes (88): ARG1, BCL6, CCL2, CCL5, CCR3, CCR7, CCR8, CD14, CD163, CD19, CD1C, CD2, CD38, CD3D, CD3E, CD68, CD7, CD79A, CD86, CD8A, CD8B, CEACAM8, CPA3, CSF1R, CTLA4, CXCL10, CXCL13, CXCR5, FCER2, FCGR3A, FOXP3, FUT4, GATA3, GZMB, HAVCR2, HDC, HLA-DPA1, HLA-DPB1, HLA-DQB1, HLA-DRA, ICOS, IFNG, IL10, IL12RB2, IL13, IL17A, IL21, IL21R, IL23R, IL27RA, IL2RA, IRF5, ITGAM, ITGAX, KIR2DL1, KIR2DL3, KIR2DL4, KIR2DS4, KIR3DL1, KIR3DL2, KIR3DL3, LAG3, LAMP3, MPO, MRC1, MS4A1, MS4A2, MS4A4A, NCR1, NOS2, NRP1, PDCD1, PTGS2, SDC1, STAT1, STAT3, STAT4, STAT5A, STAT5B, STAT6, TBX21, TGFB1, THBD, TNF, TPSAB1, TPSB2, VSIG4, XCL1
